Paper: PMC7655944 (part 1 of 3)
Gene lists read by software from the paper's tables and supplementary files (Rummagene). Names were converted to human gene symbols, whatever the organism studied; row order is not kept.

Column: 41467_2020_19414_MOESM6_ESM.xlsx-Table_S5_DEGs_between_KS_and_no-Unnamed_0
Caption: were down- and upregulated in KS Sertoli cells compared with healthy adults (Supplementary Data **4**)  Supplementary Data 4
Genes (2246): AAMDC, AASDHPPT, ABCF1, ABCG1, ABHD1, ABHD2, ABRACL, ACAP1, ACE, ACE2, ACO2, ACOT13, ACOT2, ACRBP, ACRV1, ACSBG2, ACSL3, ACSS1, ACTB, ACTG1, ACTL7A, ACTL7B, ACTL9, ACTR10, ACTRT2, ACTRT3, ACYP2, ADAD1, ADAM10, ADAM17, ADAM29, ADAM33, ADD1, ADH5, ADI1, ADIG, ADIPOR1, ADIPOR2, ADIRF, ADK, ADO, ADORA1, ADSS1, ADSS2, AFF4, AFG1L, AGBL5, AGFG1, AGPAT3, AGPAT5, AHCTF1, AHCYL1, AHI1, AIP, AK4, AKAP1, AKAP12, AKAP13, AKAP14, AKAP19, AKAP3, AKAP4, AKIP1, AKIRIN1, AKR1A1, AKR1B1, AKR1C1, AKR7A2, AKT1S1, AKT3, ALDH1A1, ALDH9A1, ALDOA, ALKBH7, ALMS1, AMH, AMN1, ANAPC13, ANAPC16, ANG, ANKIB1, ANKLE2, ANKRD11, ANKRD12, ANKRD13A, ANKRD18A, ANKRD36C, ANKRD42, ANKRD7, ANKS1A, ANXA11, ANXA2, ANXA7, AP1G1, AP1S1, AP1S2, AP2B1, AP2M1, AP2S1, AP3D1, AP3S1, APEX1, APH1B, APMAP, APOBEC3G, APOC1, APOD, APOE, APPBP2, APRT, AQP5, AR, ARAP2, ARC, ARF4, ARF5, ARFGEF1, ARHGAP26, ARHGAP28, ARHGAP35, ARHGAP5, ARID2, ARID4B, ARIH1, ARL3, ARL4A, ARL5B, ARL6IP4, ARLN, ARMC10, ARMC12, ARMCX6, ARPC3, ARPC4, ASB17, ASMTL, ASPNAT, ASRGL1, ATAD1, ATF7IP, ATF7IP2, ATG12, ATL3, ATMIN, ATOX1, ATP1A3, ATP1B3, ATP2A2, ATP5F1A, ATP5F1B, ATP5F1C, ATP5F1D, ATP5F1E, ATP5MC2, ATP5MC3, ATP5ME, ATP5MF, ATP5MG, ATP5MJ, ATP5MK, ATP5PD, ATP5PF, ATP5PO, ATP6V0D1, ATP6V0E1, ATP6V1A, ATP6V1E1, ATP6V1G1, ATP9A, ATXN2L, AURKAIP1, AZGP1, B2M, B4GALT1, B4GALT5, BABAM1, BACC1, BACE1, BAD, BAG1, BAG5, BAG6, BANF1, BANF2, BAP1, BAX, BAZ1A, BAZ2B, BBIP1, BBLN, BCAP29, BCAR1, BCAT1, BCL2L14, BCLAF1, BCORL1, BDH2, BET1, BEX1, BEX2, BEX3, BEX4, BEX5, BIRC3, BLOC1S1, BLVRA, BLVRB, BOD1L1, BOD1L2, BOLA3, BOLL, BPIFA3, BPTF, BRD2, BRD4, BRD8, BRDT, BRI3, BRWD3, BSG, BST2, BTBD6, BTF3, BTF3L4, BTG1, BTG3, BZW1, C10orf120, C10orf53, C10orf62, C11orf58, C11orf65, C11orf71, C11orf96, C12orf57, C16orf82, C17orf58, C18orf32, C19orf53, C1D, C1QBP, C1R, C1S, C1orf185, C1orf56, C20orf141, C20orf144, C20orf96, C21orf91, C22orf23, C3orf22, C5orf52, C6orf62, C6orf89, C7, C8orf88, CA2, CABS1, CABYR, CACUL1, CADM1, CALCOCO2, CALM2, CALM3, CAMK1, CAMLG, CAMTA1, CANX, CAPRIN1, CAPZA2, CAPZA3, CAPZB, CARD19, CARHSP1, CASC3, CAST, CATSPERT, CATSPERZ, CBR1, CBX4, CBY2, CCDC110, CCDC112, CCDC124, CCDC126, CCDC136, CCDC169, CCDC179, CCDC186, CCDC188, CCDC28B, CCDC34, CCDC42, CCDC54, CCDC57, CCDC62, CCDC7, CCDC70, CCDC74A, CCDC74B, CCDC82, CCDC85B, CCDC88A, CCDC90B, CCDC91, CCDC92, CCIN, CCK, CCL2, CCNG1, CCNI, CCNY, CCS, CCSER2, CCT2, CCT5, CCT6B, CCT8, CD151, CD59, CD63, CD74, CD81, CD83, CD9, CD99, CDC123, CDC34, CDC42EP1, CDC5L, CDK19, CDKN3, CDV3, CELF1, CELSR2, CENPU, CEP112, CEP164, CEP170, CEP350, CEP41, CEP43, CEP57, CEP63, CEP70, CEP85L, CETN1, CETN2, CFAP107, CFAP184, CFAP210, CFAP276, CFAP36, CFAP53, CFAP90, CFAP91, CFAP97, CFAP97D1, CFD, CFL1, CFL2, CHCHD10, CHCHD2, CHCT1, CHD1, CHD4, CHGA, CHIC2, CHKA, CHLSN, CHMP2A, CHMP4A, CHMP5, CHODL, CHPT1, CHURC1, CIAO2A, CIAO2B, CIBAR1, CIMIP1, CIMIP4, CIMIP6, CIRBP, CISD2, CITED2, CITED4, CKAP5, CKB, CLGN, CLIC1, CLMN, CLNS1A, CLPB, CLTA, CLTC, CLXN, CMAS, CMTM2, CMTR1, CNBP, CNIH1, CNN1, CNN3, CNNM1, CNOT9, CNPY2, CNTRL, COA3, COA6, COA8, COIL, COMMD6, COMT, COPE, COPRS, COPS6, COPS8, COPS9, COPZ1, CORO2A, COTL1, COX14, COX16, COX17, COX20, COX4I1, COX5B, COX6A1, COX6B1, COX6C, COX7A2L, COX7B, COX7B2, COX7C, COX8A, COX8C, COXFA4, COXFA4L3, CPE, CPEB2, CPNE5, CPT1A, CRAT, CREB1, CREM, CRISP2, CRYAB, CRYBG3, CSDE1, CSNK1D, CSNK1E, CSNK1G2, CSNK2A1, CSNK2A2, CSNK2B, CSPP1, CSRP1, CST3, CSTB, CTAG2, CTNNA2, CTNNAL1, CTNNB1, CTSA, CTSC, CUEDC2, CUL3, CUL9, CUTA, CXCL16, CXCL2, CXXC5, CXorf65, CYB5A, CYB5R3, CYC1, CYCS, CYLC1, CYLC2, CYP11A1, CZIB, DAAM1, DAD1, DAP, DAP3, DAPL1, DAZL, DBF4, DCAF10, DCAF5, DCAF6, DCBLD2, DCN, DCTN1, DCTN2, DCTN3, DCTN6, DCTPP1, DCUN1D1, DCUN1D4, DDAH2, DDI1, DDX17, DDX20, DDX25, DDX27, DDX39A, DDX3X, DDX3Y, DDX4, DDX42, DDX47, DECR1, DEFB119, DEFB123, DESI1, DESI2, DGCR6L, DGUOK, DHRS4L2, DHX36, DHX57, DIABLO, DIAPH2, DIS3, DKKL1, DLD, DLK1, DMAC1, DMAC2L, DMWD, DNAAF8, DNAJA1, DNAJA4, DNAJB1, DNAJB8, DNAJB9, DNAJC18, DNAJC19, DNAJC2, DNAJC21, DNAJC27, DNAJC4, DNAJC5B, DNAL1, DNAL4, DNALI1, DNM1L, DPCD, DPM1, DPM2, DPM3, DPP6, DPY19L1, DPY30, DPYSL2, DRAP1, DRC9, DSTN, DUS1L, DUSP2, DUSP5, DXO, DYDC1, DYNC1H1, DYNC1I2, DYNC1LI2, DYNC2I1, DYNLL2, DYNLRB1, DYNLRB2, DYNLT1, DZIP1, EAPP, EBPL, ECH1, ECRG4, EDF1, EDRF1, EEF1A1, EEF1B2, EEF1D, EEF1G, EEF2, EFCAB11, EFHD2, EGR1, EGR2, EGR3, EGR4, EHBP1, EHD1, EID1, EIF1, EIF2A, EIF3A, EIF3B, EIF3E, EIF3F, EIF3H, EIF3I, EIF3K, EIF3L, EIF3M, EIF4A1, EIF4A2, EIF4E, EIF4EBP1, EIF4G3, EIF4H, EIF5, EIF5A2, EIF5AL1, EIF6, EIPR1, ELL2, ELOC, EMC4, EMD, EMG1, EMP3, ENAH, ENG, ENO1, ENSA, ENY2, EPB41L2, EPB41L3, EPHB1, EPHX1, ERBB4, ERG28, ERH, ERICH2, ERICH3, ERLN, ERVK3-1, ESCO1, ESD, ESPN, ESS2, ETF1, ETFA, ETFB, ETNK1, ETNK2, EXOC3, EXOC5, EXOSC9, EZR, FAAH, FAAP20, FAF1, FAIM, FAM120B, FAM13A, FAM161A, FAM162A, FAM187B, FAM209A, FAM209B, FAM220A, FAM229A, FAM229B, FAM236A, FAM50A, FAM53C, FAM76B, FAM81B, FAM8A1, FANCD2OS, FANK1, FATE1, FAU, FBLN2, FBRS, FBRSL1, FBXL19, FBXO24, FBXO25, FBXO39, FBXW5, FCGRT, FDPS, FDX2, FEM1B, FGD4, FGFBP2, FHL1, FHL5, FKBP1A, FLVCR2, FNDC11, FNDC8, FOSB, FOXO3, FOXP1, FRAT1, FRMD6, FSCN3, FSIP2, FTH1, FTL, FTMT, FUCA2, FUNDC1, FUZ, FXN, FXR1, FXYD1, FXYD6, G0S2, G2E3, G6PD, GABARAP, GABARAPL2, GADD45A, GADD45GIP1, GAK, GAMT, GANAB, GAPDH, GAPDHS, GARIN1B, GARIN3, GARIN4, GARIN5A, GATAD2A, GATM, GCSH, GET3, GFUS, GGA1, GGCT, GGN, GGNBP2, GID4, GIGYF2, GIT1, GJA1, GK2, GKAP1, GLG1, GLIPR1L2, GLO1, GLRX2, GLRX5, GLUL, GMPR, GMPS, GNA11, GNAI2, GNAS, GNB1, GNB2, GNG10, GNG2, GNG5, GOLGA4, GOLGA7, GOLGA8A, GOLGA8B, GOLGB1, GOLM1, GOSR1, GPI, GPM6A, GPR135, GPR137, GPRC5B, GPX1, GPX3, GPX4, GREM1, GRHPR, GRIPAP1, GRK4, GSE1, GSG1, GSK3B, GSKIP, GSN, GSPT1, GSTA1, GSTA2, GSTA4, GSTM3, GSTM4, GSTO1, GSTP1, GTF2A1, GTF2H5, GTSF1, GTSF1L, GUK1, H1-2, H1-7, H2AC1, H2AJ, H2AZ2, H3-3A, H4C3, HABP4, HACD2, HADH, HAPSTR1, HBB, HCFC1R1, HCFC2, HDAC11, HDDC2, HDGF, HDGFL1, HDLBP, HEBP1, HEMGN, HERPUD2, HIBADH, HIGD1A, HIGD2A, HIKESHI, HINT1, HINT2, HINT3, HIP1, HIPK1, HLA-A, HLA-B, HLA-C, HLA-DPB1, HLA-DRB1, HLA-E, HLTF, HMG20B, HMGB1, HMGB2, HMGB4, HMGN1, HMGN2, HMGN3, HMGN5, HMOX2, HNRNPA0, HNRNPA1, HNRNPDL, HNRNPH2, HNRNPK, HNRNPU, HOOK1, HOOK3, HPF1, HPRT1, HPS3, HSBP1, HSD17B10, HSP90AA1, HSP90AB1, HSP90B1, HSPA1A, HSPA1B, HSPA1L, HSPA4L, HSPA5, HSPB1, HSPE1, HSPH1, HUWE1, HYOU1, ICA1, ID2, ID4, IDH3G, IER2, IER3, IER3IP1, IFI27, IFI27L2, IFI6, IFITM2, IFITM3, IFT122, IFT172, IFT22, IFT38, IFT52, IFT54, IFT57, IFT88, IGFBP4, IGFBP5, IGFBP6, IGFBP7, IGSF11, IK, IL15RA, IL32, ILF3, ILRUN, IMPDH2, ING1, ING4, INHA, INHBB, INPP1, INSL3, IPO5, IQCE, IQCF1, IQCF2, IQCF3, IQCF5, IQGAP2, IRGC, ISCU, ISG20L2, ISOC2, ITGB1BP1, ITM2A, ITM2B, ITM2C, ITPR3, IZUMO2, IZUMO4, JAK1, JAM3, JARID2, JCAD, JPT1, JTB, JUND, KALRN, KAT6B, KATNA1, KCMF1, KDM1A, KDM2A, KDM5A, KDM5B, KEL, KGD4, KHDRBS3, KHSRP, KIAA0586, KIAA1210, KIAA1217, KIAA2013, KIF1B, KIF2A, KIF2B, KIF2C, KIF3A, KIF3B, KIF5B, KIF5C, KIF9, KIFAP3, KIFC3, KLHDC10, KLHDC9, KMT2A, KMT2C, KNSTRN, KPNA2, KPNA3, KPNA4, KPNA6, KPNB1, KRT10, KRTCAP2, KTN1, KYAT3, LAMTOR1, LAMTOR2, LAMTOR4, LAMTOR5, LAPTM4B, LARP1B, LCA5L, LCMT1, LDHB, LDHC, LELP1, LEMD1, LENG8, LGALS1, LGALS3, LGALS3BP, LGALS8, LIAT1, LKAAEAR1, LLPH, LMBR1L, LMNA, LONRF1, LPGAT1, LPIN1, LPIN2, LPP, LRP8, LRPPRC, LRRC27, LRRC41, LRRC71, LRRC73, LRRCC1, LRRFIP2, LRRIQ1, LRRIQ3, LRTM3, LRTOMT, LRWD1, LSM1, LSM12, LSM14B, LSM2, LSM3, LSM5, LSM7, LSM8, LSR, LTAP1, LTBP4, LTN1, LUC7L3, LURAP1, LY6E, LYAR, LYLDT1, LYPD4, LYPLA1, LYRM1, LYZL1, LYZL2, LYZL6, LZIC, MACF1, MAEL, MAF1, MAFG, MAGED2, MAGEF1, MAGOH, MALSU1, MAN1A2, MANBAL, MAP1B, MAP2K2, MAP3K13, MAP4, MAP4K4, MAP7, MAPK3, MAPK6, MAPKAPK2, MAPKBP1, MAPRE3, MARCKSL1, MARK3, MARK4, MAT2A, MATR3, MBD1, MBOAT7, MCL1, MCRIP1, MDH1, MDH2, MDK, MDN1, MEA1, MED10, MED13, MED7, MEIOC, MEPCE, METAP1, METTL5, MEX3C, MEX3D, MFAP3L, MFF, MFGE8, MFSD2A, MGP, MGST2, MGST3, MICAL2, MICOS10, MID1IP1, MIDN, MIEF1, MIF, MISFA, MKNK2, MKRN1, MKRN2, MLEC, MLF1, MLF2, MLLT10, MLLT6, MMP15, MMP23B, MNDA, MNS1, MOCS2, MORC4, MORF4L2, MORN2, MORN3, MORN5, MOSPD3, MPC2, MPG, MRFAP1, MRGBP, MRPL12, MRPL16, MRPL20, MRPL22, MRPL23, MRPL24, MRPL27, MRPL32, MRPL33, MRPL37, MRPL38, MRPL4, MRPL41, MRPL50, MRPL53, MRPS12, MRPS15, MRPS18C, MRPS23, MRPS26, MRPS28, MRPS34, MRPS6, MS4A14, MS4A5, MS4A6E, MSTO1, MT-ATP8, MT1E, MT1X, MT2A, MTCH1, MTCH2, MTHFS, MTLN, MTMR4, MTPN, MVP, MXI1, MYC, MYCBP2, MYDGF, MYG1, MYH9, MYL12A, MYL12B, MYL6, MYL6B, MYL9, MYO10, MYO6, MYO9A, MYO9B, MZT2B, NAA10, NAA50, NABP1, NACA, NACA2, NANS, NAPA, NAXD, NAXE, NBAS, NBDY, NBR1, NCBP2AS2, NDFIP1, NDRG2, NDRG3, NDRG4, NDST1, NDUFA1, NDUFA11, NDUFA12, NDUFA13, NDUFA3, NDUFA5, NDUFA6, NDUFA7, NDUFAB1, NDUFAF3, NDUFAF7, NDUFAF8, NDUFB1, NDUFB11, NDUFB2, NDUFB3, NDUFB4, NDUFB5, NDUFB6, NDUFB7, NDUFB8, NDUFB9, NDUFC2, NDUFS2, NDUFS3, NDUFS4, NDUFS5, NDUFS8, NDUFV2, NECTIN2, NEDD8, NENF, NF1, NFATC2IP, NFE2L1, NFE2L2, NFKBIA, NFKBIB, NFKBIL1, NGLY1, NGRN, NHP2, NICOL1, NINJ1, NIPSNAP2, NIPSNAP3A, NKAPL, NKTR, NKX2-8, NKX3-1, NLK, NLRP1, NME1, NME4, NME5, NOL10, NOL4L, NONO, NOP10, NOP16, NOP53, NPC2, NPM1, NR4A1, NR6A1, NRDC, NRIP3, NSD1, NSD2, NSG1, NSUN4, NTPCR, NUBP1, NUCLEOLIN, NUDT10, NUDT11, NUF2, NUFIP2, NUP155, NUP214, NUP58, NUP62, NUP98, NUPR1, NUPR2, NUTF2, OAZ1, OAZ3, OBSL1, OCIAD1, OCIAD2, ODC1, ODF1, ODF2, OGA, OOSP2, OPTN, ORMDL3, OSBPL10, OSCP1, OSER1, OSR2, OST4, OSTC, OSTF1, OTUB2, OTUD4, OXCT2, OXR1, PABPC1, PABPC3, PABPN1, PACRG, PAFAH1B1, PAGR1, PALLD, PAOX, PAPOLA, PAQR3, PAQR7, PARK7, PAWR, PAXX, PBK, PCBD1, PCBP2, PCGF5, PCM1, PCMT1, PCNP, PCNT, PCP2, PCSK4, PCYT2, PDCD6, PDCD7, PDCL2, PDE1A, PDHA1, PDHA2, PDHB, PDLIM4, PDXDC1, PDXK, PDZD8, PEA15, PEAK1, PEF1, PEG10, PEG3, PEPD, PER1, PER2, PERP, PES1, PET100, PEX2, PEX39, PFDN1, PFDN6, PFKL, PFKP, PFN1, PFN2, PFN3, PFN4, PGAM1, PGAM2, PGBDF, PGK1, PGK2, PGLS, PGP, PGRMC1, PGRMC2, PHACTR2, PHB2, PHF20, PHF20L1, PHF7, PHGDH, PHKG2, PHOSPHO1, PHPT1, PIAS2, PIAS4, PIERCE1, PIH1D2, PIK3C2A, PIN4, PINK1, PKM, PLAAT1, PLAAT3, PLAAT5, PLAC9, PLCZ1, PLEKHA1, PLEKHB1, PLEKHO1, PLIN3, PLP2, PLPP3, PLTP, PMF1, PMP22, PMS1, PNMA3, POLB, POLE4, POLK, POLR2A, POLR2F, POLR2G, POLR2J, POLR2K, POLR2L, POLR3GL, POP7, PPA1, PPDPF, PPFIA1, PPIA, PPIB, PPIH, PPM1A, PPM1G, PPM1K, PPP1CA, PPP1CC, PPP1R12A, PPP1R14A, PPP1R14B, PPP1R16A, PPP1R1B, PPP1R36, PPP1R7, PPP2R1A, PPP2R1B, PPP2R3C, PPP2R5E, PPP3R2, PPP4C, PPP4R1, PRAF2, PRDX1, PRDX2, PRDX3, PRDX4, PRDX5, PRDX6, PRELID1, PRH1, PRKAA1, PRKACA, PRKAR2A, PRKCB, PRKCE, PRKX, PRM1, PRM2, PRM3, PRMT1, PRND, PRNP, PROCA1, PRPH, PRPS2, PRR13, PRR30, PRRC2B, PRRC2C, PRSS37, PRSS54, PSAT1, PSD3, PSMA1, PSMA2, PSMA3, PSMA5, PSMA7, PSMB2, PSMB3, PSMB5, PSMB7, PSMD9, PSME1, PSME2, PSME3IP1, PSME4, PSMF1, PSMG1, PSORS1C1, PTBP3, PTDSS2, PTGDS, PTMA, PTMS, PTP4A1, PTP4A2, PTPA, PTPN1, PTS, PTTG1, PUF60, PURB, PYM1, PYURF, QKI, QSOX1, RAB11FIP1, RAB11FIP4, RAB11FIP5, RAB18, RAB1A, RAB21, RAB31, RAB3IP, RAB5C, RAB5IF, RAB7A, RABGAP1, RABGGTB, RABIF, RABL6, RAC1, RAC3, RACK1, RAD17, RAD21, RAD23B, RALGPS2, RALY, RAN, RANBP2, RANBP9, RANGAP1, RANGRF, RAP1A, RAP1B, RAP1GDS1, RARRES2, RASSF8, RB1CC1, RBBP6, RBBP7, RBIS, RBL2, RBM25, RBM26, RBM3, RBM42, RBM5, RBMX, RBP1, RBX1, RCOR3, RDH11, REEP1, REEP3, REG3G, REST, RETREG1, RETREG2, RETREG3, RFX2, RGS22, RGS5, RHEB, RHOA, RHOC, RHOG, RIBC1, RIOK3, RMND5B, RNASE4, RND2, RNF114, RNF138, RNF139, RNF141, RNF151, RNF157, RNF168, RNF181, RNF19A, RNF19B, RNF216, RNF32, RNF38, RNF5, RNH1, RO60, ROCK1, ROMO1, ROPN1, ROPN1B, ROPN1L, RORA, RPA3, RPGRIP1, RPL10, RPL10A, RPL10L, RPL11, RPL12, RPL13, RPL13A, RPL14, RPL15, RPL17, RPL18, RPL18A, RPL19, RPL21, RPL22, RPL22L1, RPL23, RPL23A, RPL24, RPL26, RPL27, RPL27A, RPL28, RPL29, RPL3, RPL30, RPL31, RPL32, RPL34, RPL35, RPL35A, RPL36, RPL36A, RPL36AL, RPL37, RPL37A, RPL38, RPL39, RPL39L, RPL4, RPL41, RPL5, RPL6, RPL7, RPL7A, RPL8, RPL9, RPLP0, RPLP1, RPLP2, RPP38, RPS10, RPS11, RPS12, RPS13, RPS14, RPS15, RPS15A, RPS16, RPS17, RPS18, RPS19, RPS20, RPS21, RPS23, RPS24, RPS25, RPS26, RPS27, RPS27A, RPS27L, RPS28, RPS29, RPS3, RPS3A, RPS4X, RPS4Y1, RPS5, RPS6, RPS7, RPS8, RPS9, RPSA, RRAD, RRAGA, RSL24D1, RTL5, RTL8A, RTL8B, RTL8C, RTRAF, RUFY3, RUVBL2, RWDD1, RYBP, S100A10, S100A11, S100A13, S100A16, S100A6, S100B, SAMD4A, SAMM50, SARNP, SAT1, SAT2, SAV1, SBDS, SBNO1, SCAF11, SCAND1, SCCPDH, SCD, SCP2, SCP2D1, SCRG1, SDC4, SDCBP, SDHAF2, SDHC, SDHD, SEC11A, SEC14L1, SEC61B, SEC61G, SECISBP2, SELENOH, SELENOK, SELENOM, SELENOP, SELENOS, SELENOT, SELENOW, SEMA6C, SEMA7A, SENP2, SERBP1, SERF2, SERINC3, SERP2, SERPINB6, SERPINF1, SERPING1, SERTAD3, SESN3, SETD3, SETD9, SETX, SF3A2, SF3B6, SFMBT1, SFPQ, SFT2D1, SH3BGRL, SH3BGRL3, SH3BP5, SH3GL3, SH3GLB1, SH3RF2, SHCBP1L, SIK3, SIN3B, SINHCAF, SIRT1, SKAP2, SKP1, SLAIN2, SLBP, SLC12A5, SLC16A1, SLC16A3, SLC1A6, SLC25A28, SLC25A29, SLC25A3, SLC25A33, SLC25A36, SLC25A37, SLC25A4, SLC25A5, SLC25A6, SLC26A8, SLC30A3, SLC38A2, SLC38A7, SLC39A13, SLC39A3, SLC39A4, SLC40A1, SLC44A2, SLC4A1AP, SLC5A3, SLC66A2, SLC6A8, SLC71A1, SLC7A2, SLC7A4, SLC7A5, SLCO3A1, SLF2, SLIRP, SLK, SMAP1, SMARCA1, SMARCA2, SMARCB1, SMARCC1, SMARCD2, SMARCE1, SMC4, SMC6, SMCP, SMDT1, SMG7, SMIM1, SMIM10, SMIM20, SMIM26, SMIM30, SMIM47, SMKR1, SMOC1, SMS, SNAP29, SNAPC3, SNAPIN, SNCG, SNRNP27, SNRPB, SNRPB2, SNRPD1, SNRPD2, SNRPE, SNRPF, SNRPG, SNRPN, SNX17, SNX3, SNX4, SNX7, SOCS3, SOCS7, SOD1, SOD3, SORBS3, SORT1, SOS2, SOX2, SOX6, SOX9, SPA17, SPACA1, SPACA3, SPACA4, SPACA7, SPACA9, SPACDR, SPAG17, SPAG6, SPAG7, SPAG9, SPANXB1, SPARC, SPARCL1, SPATA12, SPATA17, SPATA18, SPATA19, SPATA20, SPATA22, SPATA24, SPATA3, SPATA33, SPATA4, SPATA46, SPATA6, SPATA7, SPATA9, SPATS1, SPCS2, SPEM1, SPEM2, SPESP1, SPG21, SPIN1, SPINK2, SPMIP3, SPMIP4, SPMIP5, SPMIP6, SPMIP9, SPOCK1, SPOCK2, SPTAN1, SPTBN1, SPZ1, SQSTM1, SRA1, SREK1, SRI, SRP14, SRP9, SRPK1, SRPK2, SRPRB, SRRM2, SRRT, SRSF11, SSBP1, SSR2, SSR3, SSX2IP, ST3GAL4, ST6GALNAC2, ST7L, STAR, STARD10, STAT6, STK11, STK31, STK33, STK35, STK39, STK40, STMP1, STOML2, STRAP, STRBP, STT3B, STX2, SUB1, SUCO, SUDS3, SUGP2, SUMO1, SUMO2, SUN1, SUN2, SUPT20H, SUPT4H1, SUPT5H, SURF2, SUSD3, SWI5, SYCE3, SYCP1, SYCP2, SYNCRIP, SYNE1, SYNE2, SYNPO2, SYPL1, TACC1, TAF10, TAF11, TAF3, TAGLN2, TALDO1, TAOK1, TAOK3, TAPT1, TATDN1, TAX1BP3, TBC1D21, TBCA, TBCB, TBL1X, TBL2, TBPL1, TCEAL1, TCEAL4, TCEAL8, TCEAL9, TCFL5, TCP10L, TCP11, TEKT1, TEKT2, TEKT5, TEKTIP1, TENT5C, TES, TEX26, TEX30, TEX35, TEX38, TEX44, TEX46, TF, TFAM, TFDP2, TFF3, TGIF1, TGOLN2, THAP5, THEMIS2, THNSL2, THOC2, THUMPD3, TIMD4, TIMM13, TIMM17B, TIMM8B, TIMP1, TIMP2, TIMP3, TIPARP, TIPE1, TJP1, TKT, TLE4, TLK2, TLN1, TM2D3, TMA7, TMBIM6, TMCO2, TMCO5A, TMED2, TMEM106C, TMEM120A, TMEM130, TMEM134, TMEM147, TMEM14A, TMEM14B, TMEM14C, TMEM167A, TMEM179B, TMEM181, TMEM191C, TMEM210, TMEM219, TMEM225B, TMEM230, TMEM247, TMEM248, TMEM256, TMEM258, TMEM259, TMEM270, TMEM31, TMEM50A, TMEM52, TMEM53, TMEM70, TMF1, TMSB10, TMSB4X, TMX4, TNFAIP2, TNFSF9, TNIK, TNKS, TNP1, TNP2, TNPO2, TOM1L2, TOMM5, TOMM7, TOP1, TP53BP1, TP53INP2, TP53TG5, TPD52L3, TPGS1, TPGS2, TPI1, TPP2, TPPP2, TPR, TPST2, TPT1, TRABD2A, TRAF4, TRAPPC1, TRAPPC12, TRIM13, TRIM16, TRIM24, TRIM25, TRIM28, TRIM33, TRIM36, TRIM55, TRIM69, TRIP12, TRIP6, TRMT112, TRMT5, TSACC, TSC22D4, TSEN34, TSGA10, TSKS, TSLIG1, TSLIG3A, TSPAN16, TSPAN6, TSPO, TSPYL1, TSPYL2, TSPYL5, TSSK1B, TSSK2, TSSK3, TSSK6, TTC17, TTC29, TTC39A, TTC7A, TTC8, TTLL5, TUBA1A, TUBA1B, TUBA3C, TUBA3D, TUBA4A, TUBB, TUBB4A, TUBB4B, TUBG1, TUG1, TXN, TXN2, TXNDC17, TXNDC2, TXNIP, TXNL1, TXNL4A, TYSND1, UBAC1, UBB, UBE2D1, UBE2E3, UBE2H, UBE2I, UBE2J1, UBE2K, UBE2L3, UBE2M, UBE2N, UBE2R2, UBE2S, UBFD1, UBL3, UBL4B, UBL5, UBN1, UBN2, UBQLN3, UBR4, UBR5, UBTD1, UBTD2, UBXN4, UFC1, UNC119, UQCC4, UQCC5, UQCR10, UQCR11, UQCRB, UQCRC1, UQCRC2, UQCRFS1, UQCRH, UQCRQ, URI1, UROD, USP1, USP2, USP22, USP25, USP7, UTP11, UTRN, UXT, VAMP2, VCF1, VCL, VDAC1, VIM, VKORC1, VPS29, VPS53, VRK3, VSIG1, VSTM4, VWA3B, WAC, WAPL, WASF1, WASHC3, WBP1L, WDR13, WDR26, WDR53, WDR74, WDR83OS, WFDC6, WHRN, WIPI2, WNK1, WNK3, XPO1, XPO6, XTBD1, XYLT2, YBX1, YBX2, YBX3, YIF1A, YLPM1, YPEL1, YWHAE, YWHAQ, YWHAZ, ZBBX, ZBTB18, ZBTB20, ZBTB44, ZC2HC1C, ZC3H11A, ZC3H11D, ZC3H13, ZC3H14, ZC3HAV1, ZDHHC14, ZDHHC19, ZDHHC3, ZFAND3, ZFAND4, ZFP36L2, ZFP91, ZKSCAN1, ZMAT2, ZMYM2, ZMYM4, ZMYND10, ZMYND8, ZNF106, ZNF302, ZNF428, ZNF451, ZNF580, ZNF638, ZNF677, ZNF711, ZNF771, ZNF91, ZNHIT2, ZNRF4, ZPBP, ZPBP2, ZRANB2, ZYG11B
